Paper: PMC12871382
Gene lists read by software from the paper's tables and supplementary files (Rummagene). Names were converted to human gene symbols, whatever the organism studied; row order is not kept.

Column: jci-136-196402-s341.pdf-8-Guide_ID
Genes (10): SUPT20H, C2, C7, C5, C3, C9, C12orf57, PLAC8, C6, C4A

Column: jci-136-196402-s341.pdf-63-Unnamed_1
Genes (8): SCN8A, SCN3A, SCN2A, SCN10A, SCN9A, SCN5A, SCN1A, SCN4A
